Gene lists read by software from the paper's tables and supplementary files (Rummagene). Names were converted to human gene symbols, whatever the organism studied; row order is not kept.

Genes (6): CDH23 CIB2 MYO7A PCDH15 USH1C USH1G
Column: 2590-7379-bio-45-04-7498.nxml-Cuadro_2-Gen; 2590-7379-bio-45-04-7498.nxml-Cuadro_2-Subtipo_de_USH1

Paper: PMC12542892
